Paper: PMC7483143
Source: Rummagene, which extracts columns of genes from supplementary tables. Genes are given as human symbols even where the study used another organism, and not in the table's order.

Column: v1.xml-Table_1-Gene_Symbol
Genes (8): GRIN2B, GRIP1, CTNND2, GRIA1, PTEN, SRSF11, MACROD2, SLC6A1
